Paper: PMC3741219
Gene lists read by software from the paper's tables and supplementary files (Rummagene). Names were converted to human gene symbols, whatever the organism studied; row order is not kept.

Column: epi-8-494.nxml--Gene
Caption: methylation and Cd in maternal blood, multiple sites also correlated significantly to birth weight (**Table 4**)  Table 4. CpG sites in cord blood that were significantly correlated (rS) to both to Cd in maternal blood (MB-Cd) and birth weightGeneCAMTA1CACNA2D3dFXR1dUBE2QL1PTTG1THSD7ALRWD1LAMB1UPF2dCXCL12BCCIPTTC40dTMEM9BHOXC12/HOXC13dFICDTMEM179SRP14GDPD1DCCC19orf44AIRE
Genes (9): APBB3 GAP43 H4C13 PAX9 POLR2E PTPRN2 RAET1G SRP14 TCAIM

Column: epi-8-494.nxml--Unnamed_1
Genes (16): AIRE BCCIP C19orf44 CAMTA1 CXCL12 DCC FICD GDPD1 LAMB1 LRWD1 PTTG1 SRP14 THSD7A TMEM179 TMEM9B UBE2QL1
